Source: Rummagene, which extracts columns of genes from supplementary tables. Genes are given as human symbols even where the study used another organism, and not in the table's order.

Genes (26): BIRC5 CDK6 CENPF CENPW CHI3L1 CXCL5 CYP1B1 FDCSP H4C3 HMGB2 LCN2 LTF RARRES1 S100A7 S100A8 S100A9 SAA1 SAA2 SERPINB4 SLPI STMN1 TOP2A TPX2 TYMS UBE2C UBE2S
Column: 12672_2022_Article_500.nxml--Gene_marker
Caption: Figure 2 A shows the expression of the marker genes from Fig. **1**  Genes highly expressed in the SC, LP2, and LP3 populations, and their expression in mouse mammary populations and human breast cancerSC genesBIRC5CDK6CENPFCENPWFDCSPHIST1H4CHMGB2STMN1TOP2ATPX2TYMSUBE2CUBE2SLP2 genesCXCL5LCN2S100A7S100A8S100A9SAA1SAA2SERPINB4SLPILP3 genesCHI3L1CYP1B1LTFRARRES1

Paper: PMC9148339
